Paper: PMC9529892 (part 1 of 4)
Gene lists read by software from the paper's tables and supplementary files (Rummagene). Names were converted to human gene symbols, whatever the organism studied; row order is not kept.

Column: 41598_2022_20927_MOESM13_ESM.xlsx-Dual_regulons-Unnamed_1
Caption: least one dual regulon, and found 243 significant dual regulon associations in total (Table **S5**)  Supplementary Table S5
Genes (60): NFIL3, DLX2, ZNF671, HOMEZ, TET3, NFKB2, HOXB13, CREB3L2, HOXD1, BMAL2, ZNF165, TP63, FOXF2, MYB, NFE2L2, MYBL2, SHOX2, E2F1, STAT6, ATOH8, DMRTA1, L3MBTL4, DPF1, HOXB8, GTF3A, POU4F1, BAZ2B, HOXB3, LIN54, ZBTB4, TSHZ2, BCL11A, SNAPC5, SREBF2, DACH2, CARF, TEF, SNAI3, DOT1L, CENPA, GZF1, E2F7, NRF1, SOX15, ZNF277, E2F2, CREBL2, FOXD2, IRF5, HOXA1, ZNF287, CEBPG, FOXM1, MTERF4, ZNF367, HOXB4, OTX1, GTF2IRD2B, HOXB2, NHLH1

Column: 41598_2022_20927_MOESM13_ESM.xlsx-Dual_regulons-Unnamed_2
Caption: least one dual regulon, and found 243 significant dual regulon associations in total (Table **S5**)  Supplementary Table S5
Genes (65): ZNF367, TFEB, SALL4, TP63, ZNF530, ZNF165, ZNF212, ZNF846, HOXA1, TSHZ2, FOXM1, RFX8, ZNF33B, SNAI3, OTX1, SNAPC5, HOXB7, NFE2L2, ZNF516, NFIL3, TLX1, NRF1, DMRTA1, HOXB13, ZNF114, TET3, SOX11, IRF5, BCL11A, ZNF695, ZNF277, HOXB2, RUNX2, SOX2, PDX1, TEF, LIN54, ZNF671, ZSCAN30, MYBL2, TRAFD1, HOXD1, ZNF281, CARF, TFDP1, SREBF2, STAT6, ZBTB4, DOT1L, HOXB4, L3MBTL4, POU4F1, NFKB2, HOXB6, MYBL1, ZNF726, ZNF540, HOXB8, NHLH1, E2F7, MYB, SHOX2, GTF3A, MBD4, ZNF287

Column: 41598_2022_20927_MOESM11_ESM.xlsx-Cohort_3_cc_differences-Table_S3_Differential_TF_regulon_activity_by_early_late_cell_cycle_group
Caption: expected direction, corroborating the above findings (q < 0.05, Wilcoxon rank sum test, Table **S3**)  Supplementary Table S3
Genes (112): TP63, CENPA, SOX11, ZNF114, SIX2, TFEB, TSHZ2, CEBPG, ZBTB4, LHX2, ZNF846, HOXA1, SNAI3, ATOH8, MYBL1, ZNF816, TIGD3, GZF1, STAT6, SMAD9, TFDP1, HOXB6, TRAFD1, GTF3A, ESR1, HOXA13, SOX2, MITF, ZNF367, HOXA9, ZNF396, POU2F3, E2F1, ZNF287, DPF1, SREBF2, THYN1, HOMEZ, CREB3L2, MYBL2, OTX1, ZSCAN30, HOXB3, BCL11A, CARF, HOXB7, NFE2L2, FOXF2, ZNF33B, TFDP2, SP6, HOXD1, ZBED2, ZNF281, DMRTA1, ZNF334, TEF, FOXM1, ZNF671, PDX1, CREBL2, SOX15, MTERF4, L3MBTL4, RFX8, ZNF488, ZNF165, SNAPC5, SALL4, ZNF277, TET3, ZNF726, NFKB2, BMAL2, DLX2, MBD4, ETV4, EN1, ZNF516, HOXB13, EBF4, HOXB8, IRF5, NRF1, ZNF552, ZNF695, GTF2IRD2B, E2F7, FOXC1, SHOX2, ZNF540, CXXC5, DOT1L, POU4F1, ZNF658, BAZ2B, FOXD2, PRDM5, TLX1, NHLH1, E2F2, MYB, NFIL3, RUNX2, ZNF212, E2F8, HOXB2, SOX21, LIN54, DACH2, MSANTD4, MESP1

Column: 41598_2022_20927_MOESM15_ESM.xlsx-Table_S6b-Table_S7b_Leeds_Cohort_differential_expression_between_T1_lamina_propria-invasive_and_Ta_noninvasive_papillary_carcinomas
Caption: 6B, Bonferroni adjusted p < 0.05, Wilcoxon rank sum test; full results in Table **S7**  Supplementary Table S7
Genes (103): MBD4, ZNF212, ZNF277, HOXB3, SOX15, TFDP2, MSANTD4, FOXD2, BCL11A, ZNF540, SNAPC5, SOX21, CENPA, HOXB7, HOXD1, RFX8, ZNF287, ZNF552, DACH2, SALL4, TLX1, NRF1, GTF2IRD2B, LHX2, HOXA13, E2F7, ZNF516, HOXB2, MITF, ZNF281, HOXA1, SMAD9, NFE2L2, DPF1, CXXC5, LIN54, ATOH8, NFKB2, POU4F1, CREBL2, ZNF367, ZNF816, MTERF4, FOXC1, SHOX2, THYN1, NFIL3, SREBF2, ZBED2, TIGD3, ZNF165, GTF3A, TEF, GZF1, BAZ2B, ZNF671, PRDM5, HOXB6, ZNF33B, SOX2, ZNF396, ZNF695, RUNX2, E2F2, SOX11, ZNF488, HOXB13, OTX1, ETV4, TET3, DLX2, E2F1, ZNF658, STAT6, MESP1, DMRTA1, ZBTB4, TFDP1, MYBL2, HOXB8, DOT1L, EBF4, TSHZ2, ZNF114, CARF, TRAFD1, PDX1, L3MBTL4, HOMEZ, E2F8, ZNF334, ZNF726, FOXF2, BMAL2, MYB, CEBPG, ZSCAN30, SNAI3, TP63, MYBL1, TFEB, FOXM1, ZNF846

Column: 41598_2022_20927_MOESM10_ESM.xlsx-Table_S1-TF_regulons_including-Unnamed_1
Caption: GATA3, and PPARG19. TF regulons, including TFs and all targets, are shown in Table **S2**  Supplementary Table S2
Genes (143): CCL2, DERL1, TNFAIP3, SACK1F, CCNB1IP1, RASA4, RPL6, PPP4R1, MAML3, NOP53, RPL19, LIAS, RACK1, SULT1A1, STAT1, GDPD2, CCL17, RAD1, IRS1, SAMHD1, ANKRD13A, SAA1, BCAM, LCN2, ABCC5, MMD, RPL13A, FGFR3, FABP6, CRTAC1, PDE7B, CIRBP, CHST11, SLC7A8, RGS10, EIF3D, NCEH1, SLC24A1, RMC1, RPS2, IL4I1, DUOX1, ST3GAL5, CD274, NSUN6, WNT7B, DCAF4, IL2RA, SYT8, IVL, DNAJC4, TUBG2, MCC, APOL6, LYN, SAA2, IL23A, RASGRP1, PLXNB3, RASSF3, LYZ, KLLN, PLCD3, COX4I1, EEF2, GRIK3, CXCL3, SLC2A9, PLEKHH3, SACK1C, RPL36, BTG2, RPS5, PRDM11, PLCH2, RPS8, EEF1G, IL32, PFKM, MAP3K8, RPS3, CDH23, RPL10A, HK1, NFE2L3, HR, ADAM19, NDUFA10, BIRC3, AQP9, NSG1, RPL29, FAT2, CYB5R1, SERPINB9, TSHZ2, RPL3, ICOS, MYC, TNS4, NCKAP5, OBSCN, BMAL2, CCL22, SSH3, ICAM1, DNM1L, SMCO2, ARHGEF10L, NAAA, FBXW10B, OSER1, YBEY, PPP1R37, ELOVL7, VWA8, WNT9A, DELE1, CXCL2, THAP4, C12orf75, DGLUCY, NRIP1, SH3PXD2A, LDB1, FGGY, WNT10A, IMPDH2, OLR1, EFNB1, TMC7, CD83, RPL4, BCL2A1, VOPP1, ZNF485, GBP1, CLEC5A, UNC5B, SYTL1, SLC31A2, RPL13, NCK2

Column: 41598_2022_20927_MOESM10_ESM.xlsx-Table_S1-TF_regulons_including-Unnamed_2
Caption: GATA3, and PPARG19. TF regulons, including TFs and all targets, are shown in Table **S2**  Supplementary Table S2
Genes (188): NDC1, MGAT4A, CHCHD4, CEP55, STAT6, MELK, POLD3, PRC1, IRS1, DLGAP5, COX6C, NEK2, MTHFD2, TOMM70, KIF14, ZDHHC7, BOLA3, NDC80, TLCD1, COPB2, BUB1, FH, SKA3, DDIT4, SNRPB2, RAET1E, CDC6, RDH10, MRPL3, BCL2L10, KCNH4, SHCBP1, KLHL29, HMMR, SMAD6, CSE1L, ABCD3, GDPD3, TFEB, ACTL6A, BRIX1, ZWINT, CDK1, VDAC1, MAD2L1, GGCT, DHX9, FBXO45, TMEM45B, DUSP2, ERCC6L, CKAP2L, PKIB, C5orf22, KIF15, ECT2, KIF18A, AVPI1, CCSAP, HMGCS1, KIF2C, DEPDC1, CCNA2, DDIAS, UBE2T, INSYN1, BCAM, XPR1, KIF23, CDKN3, SLC16A10, PTPRS, INSIG1, CHEK1, CALU, KIF20A, PROC, APOO, CCNB2, GCLM, SSH3, IDI1, ANP32E, SH2D3A, SMAD9, NUSAP1, ATOH8, TPX2, CDC7, THUMPD3, GTPBP4, MSH6, SSTR5, ACVR1B, CYP2W1, GINS1, LACTB2, ANLN, CDKN1A, SACK1D, RAB30, RAD51AP1, MIS18A, SMS, KHDRBS3, RASA4B, TRMT10A, RILPL2, PCNA, KNSTRN, BIRC5, EBF4, ATL2, NCEH1, RUMY2, TMPO, UBA2, KPNA2, TOP2A, CLMB, DSCC1, NSUN2, CCNE2, CCNB1, ID3, GFPT1, CYP24A1, CHP2, EPCAM, RARRES1, PARPBP, ARHGAP6, AREG, LRRC59, PTTG1, DCK, C3orf52, PYROXD2, BUB1B, KIF11, BMP7, SLC27A2, FRAT1, UGT2B17, RHOBTB2, UPK3BL1, DBI, PACSIN2, VSIR, GGH, NUF2, HR, RUMY3, GMPS, PSMA3, XPOT, DEPDC1B, VILL, SEC23B, GK, SNX10, LMNB1, SKA1, DOK4, ID1, PDE3B, SEC11C, YWHAQ, TPM3, RAB34, TTK, VRK1, NCAPG, UNC5B, DHRS3, CCNE1, RACGAP1, KIF4A, AURKA, SNX4, KIAA0513, EXO1, RASA4, LDLRAD4, SPCS1, CENPA, CTSL, SELENOI

Column: 41598_2022_20927_MOESM10_ESM.xlsx-Table_S1-TF_regulons_including-Unnamed_3
Caption: GATA3, and PPARG19. TF regulons, including TFs and all targets, are shown in Table **S2**  Supplementary Table S2
Genes (185): RNF181, CCDC82, SRXN1, PKP4, PRADC1, BLTP1, VPS25, MRPL11, OGA, GANC, MAPK10, PIK3C3, NKTR, ARID4A, CASP8, BRK1, CEP290, CENPX, LSM4, SOS2, DAD1, MBD5, UNG, MRPS7, CKS1B, TSPYL2, PRDX2, DNAL4, UBL4A, PARP8, DMTF1, TUBA1B, UQCR10, SCAF8, EI24, REV1, EXOSC4, GOLGB1, PRDX1, MTR, PGAM5, MIF, SLC35A2, KIAA0586, GCC2, CHCHD2, KIDINS220, CWC27, SDHAF1, EIF4A3, STK39, POLDIP2, SF3B1, NDUFB9, ORC2, BAZ1A, ZSWIM6, NDUFB7, RGPD6, ZC2HC1A, LYSET, MAF1, ALPK1, SLTM, NAXE, UBXN4, CLASP1, ZNF638, GPX4, TM9SF1, YIF1A, NEK1, ARID4B, JMJD1C, TMEM147, BLOC1S1, TMEM54, NDUFA2, EIF3I, POP7, DDX5, MANF, ROCK1, SLC50A1, PHKB, HNRNPA1L2, UBE2M, ARPC4, BLVRB, SNRPB, TUSC1, SMIM26, TLK1, CRB3, DDOST, PHB1, PTPN2, CARF, CCDC51, CEP162, ECE2, TSGA10, TMED4, NUDT4B, LUC7L, MTFP1, N4BP2L2, CHD2, BAZ2B, AKR7A2, CERS2, KMT5B, POLR2C, FBXO38, LTAP1, NXT1, ATP6V0B, LAGE3, APH1A, ARL2, N4BP2, INO80D, EDEM2, IWS1, CENPC, ZSCAN30, RAB5IF, PSMD8, RPN1, JAGN1, APMAP, COX8A, SSR2, SREK1, DDX24, SDHB, CARMIL1, DNPH1, PSMB3, SRBD1, NBEAL1, MAP3K4, MRPL36, TUBA1C, ELOVL1, NDUFC2, PDE4D, ZC3H6, MRPL14, CFLAR, AFF4, FER, SNU13, POP4, SCAPER, ZNF564, CIRSR, ATP5MF, PSMB4, NIN, AP2S1, PELO, SEC23B, YIPF2, DPM3, MYDGF, MIPOL1, EID2, SS18L2, SPR, PRDX4, COX6A1, CCNT2, CTAGE8, PNISR, PHF3, MRPS17, ATRX, GCNA, COX6B1, RSF1, GLRX5, CHD9, JTB, CLPTM1L

Column: 41598_2022_20927_MOESM10_ESM.xlsx-Table_S1-TF_regulons_including-Unnamed_4
Caption: GATA3, and PPARG19. TF regulons, including TFs and all targets, are shown in Table **S2**  Supplementary Table S2
Genes (47): PRDM11, PHF21A, TNRC6B, ZNF512, HIGD1A, CNKSR3, PSMB3, TNNC1, DKK1, OBSCN, RPN1, KRT18, ZMAT1, SLC26A5, MSMO1, RUNX1, PCNX2, OR56A5, TUBA1B, MYDGF, PHB1, PRDX1, YIPF2, LRRC59, BLVRB, TUBA1C, PLCG2, ZFP3, TSHZ2, AP2S1, CALR, MORF4L2, MBP, BICRAL, MRPL14, DAD1, CADM1, AZGP1, TNFRSF12A, CENPX, POP4, MANF, GAS2, SLC26A2, BCL11A, IGFBP3, KAT6B

Column: 41598_2022_20927_MOESM10_ESM.xlsx-Table_S1-TF_regulons_including-Unnamed_5
Caption: GATA3, and PPARG19. TF regulons, including TFs and all targets, are shown in Table **S2**  Supplementary Table S2
Genes (58): BBIP1, TUBA1B, SPATA7, CARF, IMPG2, ENO1, SPATA1, PKD2L2, SEPSECS, TTC12, MEA1, ACYP2, PSMD8, POLI, MYDGF, GOLGA8N, PJVK, SH3RF2, GOLGA8Q, BAZ2B, MIA2, PDIA4, PMS1, RSRP1, DPM3, CCNH, AASDH, TIMM13, ANKAR, PHB1, FGGY, TUBA1C, ZNF596, HHAT, LRRC59, PUS10, CALR, PSMB5, HEMK2, PRIMPOL, RPN1, PCBD2, CDNF, PTGR2, PRDX1, ORMDL1, PHOSPHO2, KIAA0825, KIZ, ZNF33B, SPATA6L, TPI1, ZFP90, MFF, JTB, C10orf143, NEK9, GTF2IRD2B

Column: 41598_2022_20927_MOESM10_ESM.xlsx-Table_S1-TF_regulons_including-Unnamed_6
Caption: GATA3, and PPARG19. TF regulons, including TFs and all targets, are shown in Table **S2**  Supplementary Table S2
Genes (54): TNS4, UBE2G1, TIMCC, SEZ6L2, GSTCD, NUDT22, STAT6, MUC3A, SLC7A8, FIGNL1, SSH3, BCAM, HOXA3, DLG3, HSD17B8, TNFRSF14, IRS1, NDC1, ALOX5, SLC24A1, EVC, XPOT, SH2D3A, ZNF146, KCNQ1, NUDCD1, CAND1, BRIX1, CMTM4, UBA2, TAF10, PEX13, STK25, SLC2A9, PARP3, CEBPG, PPM1M, LDOC1, TYW2, SLC37A2, FBXO45, TFEB, KLHL29, RHEX, DNAJC4, ZNF436, FAM174B, CCS, KLHDC10, DGLUCY, DYRK2, RAD1, SCN5A, TUBG2

Column: 41598_2022_20927_MOESM10_ESM.xlsx-Table_S1-TF_regulons_including-Unnamed_7
Caption: GATA3, and PPARG19. TF regulons, including TFs and all targets, are shown in Table **S2**  Supplementary Table S2
Genes (233): GGH, MBP, RASSF6, MAD2L1, HOXA1, KIF23, AURKB, OIP5, CNTN3, CIRBP, KIF20A, THSD4, NTF4, UST, AASS, FAM111B, AGMO, MYBL2, AURKA, KLHDC1, IL18, CDCA2, DSCC1, WDR45B, SACK1D, WDR76, HJURP, MTCL1, STN1, SUSD1, CDCA3, EPHX2, ESCO2, ATP10D, NUF2, ADAM28, NME5, CDK1, COPA, ZNF367, HOMEZ, FAR2, CDC25C, PRC1, COL9A2, CCNB1, CDKN3, SLC20A2, ORC1, DEPDC1, ST3GAL5, HYLS1, BUB1B, ECT2, CENPN, CDC7, ANKRA2, CDKN2C, CCSAP, NAP1L4, SPC24, NMRK1, CDC25A, ANKRD42, CSAG1, SQLE, CDKL1, COL17A1, BCAS1, CYP27A1, TPX2, CDC45, NCAPH, CLSPN, HTR7, RPL13, MND1, CHEK1, HMGN1, ASF1B, ZNF671, RUMY2, MYO3B, NUDT5, CKAP2L, RRM2, KIF13B, PTPRN2, MTHFD2, DLGAP5, PTTG1, RAI2, ENTPD3, TMEM52, IMPA2, CEP55, BUB1, GINS1, HS6ST3, SYT8, KIF2C, ATOH8, CENPF, ERCC6L, TMPO, ABCC4, SERGEF, MCC, UHRF1, MTURN, CKS1B, PHLDB2, ABCB6, C8orf76, SH2D4A, CDC6, ARHGAP11A, SPAG5, DTL, LIPC, CDC20, CENPL, ARSD, HMMR, AK2, NUSAP1, CENPI, SLC26A5, HMGB2, EVC2, KIF14, ZWINT, IFT140, NDC80, KPNA2, TRMT9B, BORA, CDCA8, CRH, UBE2T, BRI3BP, RACGAP1, SEL1L3, RUMY4, SKA3, MCTP2, CSMD1, AJAP1, TUBA1B, PLA2G3, LMNB1, OR51E1, SNAI3, TRIM35, KCNE3, CT45A10, SHH, FEN1, EXO1, TEX30, HASPIN, PBK, STON2, TENM2, UBE2C, SKAP2, TOP2A, KIF15, CHRNA5, HSD17B2, PHYHIP, USP40, DEPDC1B, MELK, CENPA, PPP2R2B, S1PR3, LRRC49, ZNF33B, SKA1, ABAT, RGS20, TTPA, DGLUCY, KIF18A, PRR11, MACROD2, CCNE2, CCNA2, POLE2, ZNF287, TESC, PSD3, CTBP2, PARPBP, DMC1, SPHK1, IFT46, IGFBPL1, GPSM2, TK1, MCM10, CCNE1, LMNB2, TRIP13, ZFP2, NEK2, CXCR2, BIRC5, HR, SGO1, ANLN, POLQ, CENPW, NCAPG, HOXB8, TTK, WNT9A, PIGW, ASPM, PIMREG, CCNB2, LBR, CDCA5, KNSTRN, KIF4A, STARD4, IQGAP3, MIS18A, SHCBP1, KIF11, CRTAC1, ZKSCAN7

Column: 41598_2022_20927_MOESM10_ESM.xlsx-Table_S1-TF_regulons_including-Unnamed_8
Caption: GATA3, and PPARG19. TF regulons, including TFs and all targets, are shown in Table **S2**  Supplementary Table S2
Genes (75): TSC22D2, UQCRC2, RPS27, PDHB, RPL23, RPL35A, ALKBH2, COMMD6, RPL37A, RPS3A, CXXC5, UBR4, WDR91, MARK2, SDHB, KGD4, RPL21, ANKRD52, RPS23, LDHB, UXT, NDUFB1, TRIM17, HERPUD1, RPS12, BCL9L, SASH1, NCOA6, SYF2, MRM3, SLIRP, RPS27A, GGCX, SLC22A23, SLC35B4, F2RL1, WDFY3, EIF4A1, RPL34, RPS15A, RPS17, DLGAP4, NDUFA12, DNAJA2, TRRAP, MTCL2, ACKR2, ARID5B, NFU1, TMX1, SEC24A, KMT2C, ATP5MK, SLC2A10, COX7C, RPL11, HECTD4, EPAS1, COMMD8, MGAT3, RPL22, EDEM1, SLC44A2, CDKL5, HTT, AAK1, HUWE1, NDUFS4, SEC31A, BAZ2A, SMG7, RAB5B, RPL26, SEC24D, CREB3L2

Column: 41598_2022_20927_MOESM10_ESM.xlsx-Table_S1-TF_regulons_including-Unnamed_9
Caption: GATA3, and PPARG19. TF regulons, including TFs and all targets, are shown in Table **S2**  Supplementary Table S2
Genes (157): TSG101, SLC13A4, REEP3, TRIM28, ZP1, LRP8, POTEI, HOXC6, GIMAP2, PCYOX1, CIT, FOSL1, ALOX12, GABARAPL1, LSR, AMPD2, REPS2, MAPK15, RECQL4, ASL, MRPL4, EPHA1, HGS, SMARCA4, BOP1, COXFA4L2, CKMT1B, SEPSECS, CSPG4, PLK1, NECTIN4, MS4A15, SERPINE1, TICRR, RCOR2, POTEG, LETM1, KRT14, NOP56, PPFIA4, DOT1L, GTF2H1, ECE2, GRIN2D, UCKL1, ATAD3A, ACY1, PSEN1, DHX30, SNX32, KPRP, KRT6A, POTEF, PLEKHG4, STC2, SHC1, SLC5A6, LYPD3, TROAP, PPFIA3, NELFCD, SOAT1, SBSN, IQGAP3, PPP1R16A, SLC39A4, NDRG1, NCLN, TONSL, DAPP1, CYC1, GPI, WDR48, GTSE1, ESPL1, SYNPO2L, ACLY, DEDD, NOL3, EFS, KIF18B, FOXM1, NT5DC2, MEX3A, COL7A1, FLAD1, HCFC2, NOC2L, TMEM91, GALNT14, KLRB1, SLC6A8, NPIPA8, PYY, SOCS4, PRRG4, C6orf89, KRT16, PUSL1, RUNDC3A, FARSA, CGREF1, ADAM15, UBE2S, PLXNA1, HIC2, SLCO6A1, UCN2, PAFAH1B3, NTN4, GCN1, PRR9, RNF126, C12orf56, MRM1, TFR2, ACTRT1, SPRR2A, B4GALT3, NOTCH3, NXPH4, IPO4, ATG9B, ISG20L2, CD302, GTPBP3, WDR62, KCNQ4, NDUFA3, C21orf58, PSRC1, HMGA1, HILPDA, PRKD3, BYSL, VEGFA, GFUS, DNAJC18, CHCHD6, ATXN7L3, SPRY4, CBLC, SMTN, RSPO4, GRHL1, ETV4, ABCA12, HPS5, FBXL6, FASN, CLCN2, TMEM132A, CREBL2, OR1J1, FASTKD4, PRCC, RUSC1

Column: 41598_2022_20927_MOESM10_ESM.xlsx-Table_S1-TF_regulons_including-Unnamed_10
Caption: GATA3, and PPARG19. TF regulons, including TFs and all targets, are shown in Table **S2**  Supplementary Table S2
Genes (72): GDPD2, SLC6A6, DMXL2, SLC44A2, NKAIN2, FOLR1, PDE10A, FCRLA, MYEOV, RPL32, S100A10, DIO1, SIGLEC14, DKK4, SDR16C5, MCEMP1, KCTD1, CHCHD10, OGDHL, MAP3K8, HABP2, SALL4, BRINP2, PNPLA1, RACK1, GPNMB, FABP5, IL22RA1, CXXC5, CIDEA, IER5, SLC16A3, PRXL2A, TSHZ2, HS6ST3, GPR78, C9orf85, RPL12, F2RL1, IP6K3, TDRD5, SLC23A1, BCAS4, CREB3L2, IRF5, CLNS1A, HCLS1, TMEM163, CYP2C9, PTCHD1, STPG4, SIRPB2, DRAM1, PDZK1, NEFM, RPL7A, S100A13, FAM169A, TMPRSS12, ARHGAP40, CCNB1IP1, PRR15, ADGRE2, MAGED4, CBS, XG, AMOTL2, NT5DC4, PYGB, RORC, ANKRD35, GPR27

Column: 41598_2022_20927_MOESM10_ESM.xlsx-Table_S1-TF_regulons_including-Unnamed_11
Caption: GATA3, and PPARG19. TF regulons, including TFs and all targets, are shown in Table **S2**  Supplementary Table S2
Genes (96): IRS1, NANS, ABCC5, MFAP3L, STRBP, SGMS2, C12orf75, ABCA3, AIF1L, SAMHD1, PLD1, AMOT, DHFR2, DACH2, MCUB, TRIB3, PTTG1, STON2, FSTL4, TUBA1B, MMD, TMEM38B, CTSE, SORL1, BSPRY, TOR1B, CRTAC1, DOLPP1, DBN1, PSMB7, BMP4, DYNC2I2, PYGL, SLC9A7, CKS2, PGD, NDUFA8, RFK, GNE, GOLM1, ADGRF4, PSD3, VWA8, HTR7, DPM3, FEN1, CBX1, DGKH, SMAD3, RAB6B, RFC4, UBAC1, CAST, MAD2L2, FGFR3, COPRS, DSCC1, TLCD1, ENTPD3, ZNF367, TXNRD1, EFNA5, CTSL, PLCH2, MTHFD2, COLEC10, SMS, SURF4, PPM1G, IFT22, KRTAP5-9, SLC25A25, TNS4, YWHAH, CCDC121, VWC2L, ST3GAL5, RASSF2, ALG2, PRPF4, MCC, CYB5R1, RPA3, UBE2T, BMP2, DYNLT2B, CCDC117, KLHL29, IGF1R, EPCAM, CLDN3, SMAD6, MAML3, FBXO38, PLEKHA4, MSH6

Column: 41598_2022_20927_MOESM10_ESM.xlsx-Table_S1-TF_regulons_including-Unnamed_12
Caption: GATA3, and PPARG19. TF regulons, including TFs and all targets, are shown in Table **S2**  Supplementary Table S2
Genes (39): HYAL4, NT5DC4, GTF3C6, CEND1, GABRD, MOAP1, NRXN2, RWDD1, OR4F21, FUNDC1, CHMP3, NIFK, EHF, KLHL38, OTOL1, ESAM, APOA2, ACMSD, TBC1D28, WFIKKN1, WNK4, UEVLD, BTBD10, SERPIND1, OTX1, REC114, C11orf58, CORO6, ARL14EP, CTR9, COPS4, NKX2-4, TIMM10B, LCN1, KCNJ9, DLX1, ETFDH, DLX2, MRGPRX3

Column: 41598_2022_20927_MOESM10_ESM.xlsx-Table_S1-TF_regulons_including-Unnamed_13
Caption: GATA3, and PPARG19. TF regulons, including TFs and all targets, are shown in Table **S2**  Supplementary Table S2
Genes (48): CDT1, FCRLB, UHRF1, TOP2A, KLHL9, PRC1, KIF4A, BUB1, RRM2, CAAP1, IFFO2, SHCBP1, FOXM1, TPX2, C1orf115, SKA3, KIF23, CTNNBL1, MCM10, CEBPA, CDC6, TCERG1L, TRIM58, CCNI2, SMIM31, ETNPPL, MAGEA9B, LRAT, FOCAD, NUSAP1, TICRR, DMRTA1, CDKN2A, UBE2C, CCNB2, OR2W3, BLM, AURKB, TK1, THSD7B, HCLS1, BUB1B, CYP39A1, KIF2C, BIRC5, TRAM1L1, MTAP, JPT1

Column: 41598_2022_20927_MOESM10_ESM.xlsx-Table_S1-TF_regulons_including-Unnamed_14
Caption: GATA3, and PPARG19. TF regulons, including TFs and all targets, are shown in Table **S2**  Supplementary Table S2
Genes (195): RTEL1, MMADHC, FAABTP, TMEM201, RPS25, TMEM9B, MTOR, SAR1A, EIF4B, DOT1L, CLN6, ZNF212, ZNF277, CCNG1, KGD4, WASHC3, ZMAT2, GMPR2, RPL7, SLC25A46, SPPL2B, PEX7, SMIM30, SERINC1, PMM1, TVP23B, RPL31, ETF1, SNX7, TMEM50B, ANAPC16, SNX6, NFKB2, NDUFA12, SMPD4, RPL11, ARPC3, DIMT1, CSDE1, COX7A2L, RPL23, PPA2, RPL17, CLNS1A, NAPG, NDUFS4, EEF1B2, RPS12, SCAMP1, DHRS11, CASP2, SEC11A, MYO19, ATP6V1D, ILF3, ARHGEF7, UFSP2, UXT, UQCRB, PRAG1, SUCLG2, PATL1, HINT3, EIF3E, ZNRF1, EAPP, TMEM192, RPL34, SMIM20, PRDM15, PAFAH1B2, DENND1A, RSL24D1, COMMD8, COPS4, SNAPC5, TYW3, RPL36AL, FUNDC1, METTL9, ST13, SIM2, BTBD1, MED21, UBB, MSH5, NCOA4, XYLB, SMARCA4, COMMD6, RPS11, RPS15A, TCEAL8, HSPA4, MYH9, LDHB, BTBD10, EID1, ATP6V0E1, RPS4X, CSNK1A1, LANCL2, UFD1, GUSB, RPL37A, IMP3, IER2, TET3, HSD17B4, FBXO8, GNB1L, SERINC3, YIPF5, MORC2, RWDD2B, COQ10B, ATP5MK, ASF1A, PRKAR1A, SNRPA1, POFUT2, CHMP3, POLE, DBF4B, MAT2B, KYAT3, PFDN5, RRP1B, NSMCE1, RPL35A, RPS27A, UBXN11, ERLIN2, RPS23, CAPZA2, RPS20, TMEM35B, TTC21A, SS18L1, MSL1, FUCA1, CAD, TPT1, SYF2, EIF3M, SRRT, CREBL2, TMSB4X, GHITM, RPL41, TMEM59, GGPS1, UPP1, TOMM7, TWF1, MOAP1, E2F8, CTSO, IFNGR1, ANAPC13, SARAF, RNF14, DTX2, MYL12A, DHRS7, AMZ2, YEATS2, DNAJA2, TMEM126A, NCAPD2, UQCRC2, NDUFB5, TMX1, CCDC90B, RBM15, ATP5PB, TBCD, FAM174A, RRN3, SRP9, NACA, SLC9A6, RPL22, BORCS7, SELENOT, PHAF1, RPS3A, XRCC5, RPS17, NFU1, KMT2B, POLR2M, WDFY1, EEF1A1, PARP2

Column: 41598_2022_20927_MOESM10_ESM.xlsx-Table_S1-TF_regulons_including-Unnamed_15
Caption: GATA3, and PPARG19. TF regulons, including TFs and all targets, are shown in Table **S2**  Supplementary Table S2
Genes (52): HES7, SARAF, WDR62, CASP4, EEF1B2, CIMAP1C, EEF1A1, HOXC12, CHCT1, CAMKV, PIMREG, STN1, EMX1, TMBIM4, IZUMO1R, CACNA1B, SLC38A3, ABCG4, TEDC2, CDCA8, SLC22A11, CDCA3, RPS24, CHAF1B, KIF18B, ASGR1, ZDHHC19, FABP7, DSG1, RECQL4, NACA, E2F1, IGBP1, CCNDBP1, UBE2D3, DPF1, EIF4B, ABI1, CATSPERQ, ALK, EME1, EPHA8, THG1L, MIXL1, OR7G1, BTBD10, PKMYT1, TICRR, GINS2, CD164L2, LMBRD1, NPHS1

Column: 41598_2022_20927_MOESM10_ESM.xlsx-Table_S1-TF_regulons_including-Unnamed_16
Caption: GATA3, and PPARG19. TF regulons, including TFs and all targets, are shown in Table **S2**  Supplementary Table S2
Genes (100): LSP1, RFC2, KRT13, LEPR, BTBD10, CFAP45, PLPBP, LNPEP, FADS1, FANCG, CDK2, SPOCK1, DCTN4, RPL6, PSEN1, ATE1, APLF, SLC5A7, MPP2, EFNA2, LPAR1, ITGA6, CHURC1, SLC27A6, SPINK7, IL37, RNF217, CAST, CHAF1A, MESP1, FAM50B, REXO5, TIGD3, SWAP70, CRIP1, NDFIP1, DSN1, SDR9C7, DPF1, NSG1, FANCE, RIPPLY3, CARD16, SNAPC1, LPAR6, RPLP2, ANKRD50, CFAP68, SIAE, TMEM145, TP63, ABLIM1, PLD1, NKAIN2, MCM2, EEF1B2, LRFN2, NR3C1, SLC46A1, TCF19, E2F1, HHIP, RHPN2, MYBL2, HIBCH, PIGB, NT5DC1, UHRF1, EEF1A1, KLRG2, ABRAXAS1, GOPC, PJA2, RPL3, FSD1, CASP1, L3MBTL3, FAAP24, CENPS, BTF3, NTN3, EIF3H, GINS2, HSD11B2, RPL12, SMAD9, TEDC2, SH3BGRL, TCP11, SLC45A2, DRC11, CHDH, EIF4B, RHBDD1, FABP4, RPS4X, POLD1, LRRC26, IGBP1, NRG4

Column: 41598_2022_20927_MOESM10_ESM.xlsx-Table_S1-TF_regulons_including-Unnamed_17
Caption: GATA3, and PPARG19. TF regulons, including TFs and all targets, are shown in Table **S2**  Supplementary Table S2
Genes (72): SLC51A, ADAMTS4, CEACAM5, SLC1A4, PNPLA4, CEACAM6, CLCF1, ITPKA, MYBL1, SHOX2, MMP3, THY1, SYT9, GCHFR, ACBD7, RPL27A, NPHS2, KHK, SPC25, RFX8, KIAA0319, KLHDC8A, PTGIR, CCNE2, FAM81A, ENPEP, HOXB13, GPR3, MYBL2, BTBD10, FAM3B, SERHL2, WDR76, TNN, FOXD2, EGFLAM, APLN, NRCAM, DAND5, STN1, CDKN1B, CAMK2N2, MEX3B, CDK5R1, GPR19, PIMREG, PAQR4, ABCA4, MCAM, C9orf85, NEURL1B, BOD1, SIGLEC15, TCEAL1, TAS1R3, RTKN2, FABP5, DERL3, SPATA24, TIPE1, SAP30, E2F2, RPS6KL1, C1orf216, IBSP, ACSM1, ATP8B1, STRIP2, INHBA, PARP1, RNF157, IGFBP2

Column: 41598_2022_20927_MOESM10_ESM.xlsx-Table_S1-TF_regulons_including-Unnamed_18
Caption: GATA3, and PPARG19. TF regulons, including TFs and all targets, are shown in Table **S2**  Supplementary Table S2
Genes (45): SMC4, AGO2, NCAPD2, ILF3, RTTN, CCDC150, RPL34, RPS12, RPL11, VSIG2, TICRR, E2F7, RPS10, FANCA, EZH2, WDR62, RPL23, ORC6, GEN1, TYMS, POLH, KNTC1, TMEM9B, ATAD5, RPS27, MMS22L, ZGRF1, MKI67, SARAF, RAD54L, KIF18B, HYAL4, PFDN5, POLE, IQGAP3, PLK1, SPIN4, MGME1, RPS27A, FOXM1, RPL37A, NUP62CL, CIT, UBXN1, RNF168

Column: 41598_2022_20927_MOESM10_ESM.xlsx-Table_S1-TF_regulons_including-Unnamed_19
Caption: GATA3, and PPARG19. TF regulons, including TFs and all targets, are shown in Table **S2**  Supplementary Table S2
Genes (28): SMIM3, DOT1L, TOMM7, DMBX1, CYP2U1, COLEC12, MMP7, GMFG, FAM181B, QPCT, SCNN1G, SYNDIG1, EEF1A1, MAT2B, FCER1A, SCNN1B, PFDN5, S100B, NFU1, HTR2B, PLK1, GIMAP6, MKI67, EFNB2, E2F8, TGFBI, CTSC, ANO10

Column: 41598_2022_20927_MOESM10_ESM.xlsx-Table_S1-TF_regulons_including-Unnamed_20
Caption: GATA3, and PPARG19. TF regulons, including TFs and all targets, are shown in Table **S2**  Supplementary Table S2
Genes (94): MOSPD1, H6PD, SLC49A3, SMARCD3, CYCS, NAE1, DEPTOR, SHF, ACTL6A, FHIP2B, HSPA9, PRDM11, ZNF516, VWA5B2, CCT8, COX6C, NPM2, PCED1A, IFNLR1, DCAF13, FBXO44, OSBPL5, MEGF6, AIFM1, PKIB, SLC25A41, HMMR, HR, GGCT, SPIN2B, SMIM10L2B, CCT5, FH, SHC2, GABBR1, DMTN, TSPOAP1, TNFRSF14, MEIS3, SYCE1L, COL9A2, PIP5KL1, EBF4, NBN, NSUN7, PDE4A, ARL9, TCEA1, SEC61G, GAMT, NAGS, B3GNT7, SNX4, ARHGAP19, ATP5PF, ARHGEF10, ANO6, PSMD7, STK17B, A3GALT2, MTHFS, EXD3, ETNK2, TOMM70, VBP1, VRK1, GNAI3, PNPLA7, DBI, PRELID3B, IARS2, ATOH8, VAMP7, XPOT, DUSP15, CNGB3, BCAM, CCNB1, NSMF, ENO1, VDAC1, ABCD3, CPNE7, SLC27A2, SNRPE, PELI1, UBE2T, SLC22A17, C16orf86, PSMD14, LACTB2, ARMC1, CCDC136, B3GNT2

Column: 41598_2022_20927_MOESM10_ESM.xlsx-Table_S1-TF_regulons_including-Unnamed_21
Caption: GATA3, and PPARG19. TF regulons, including TFs and all targets, are shown in Table **S2**  Supplementary Table S2
Genes (43): NWD2, EN2, COXFA4L2, SOX21, MMP10, BLNK, CEACAM5, TBC1D1, OARD1, TMEM144, MMP1, KRT16, CYFIP2, POSTN, TRIM6, ECI2, FREM1, KRT6C, ANKMY2, APH1B, PPP1R3B, LIPK, EPB41L3, EN1, TMCO5A, ACAA2, DIXDC1, IL11, GALNT14, KPNA7, PHACTR2, SLC10A6, TP53AIP1, LHX5, BCL2L13, SAMD4A, SPTLC3, SYTL3, CRY2, NKX2-8, TRIB2, NDRG1, HOXC6

Column: 41598_2022_20927_MOESM10_ESM.xlsx-Table_S1-TF_regulons_including-Unnamed_22
Caption: GATA3, and PPARG19. TF regulons, including TFs and all targets, are shown in Table **S2**  Supplementary Table S2
Genes (124): RAB23, GATM, FABP5, LRFN4, PRLR, PDK4, GJB1, RELL1, CPA3, KITLG, ZYG11A, SLC30A4, NUPR1, SYNE3, COLGALT2, PPT1, SLC1A3, OLFML3, GALM, GJB4, TMCC3, PITX2, SOD3, LIFR, ALDH1A1, APOD, CHODL, AMOT, HMGCS1, THEMIS2, PLCD3, TIMP2, VTCN1, RECK, SLC2A12, KLHL6, CWH43, BTBD16, SGMS2, ESRRA, NKIRAS1, NUCB2, CNN3, SLC8A1, TMPRSS4, EGF, LRRK2, NCS1, HSD17B6, ANK2, ESR1, BLTP3B, DMD, SCPEP1, ENAH, LINGO4, NWD1, SELENBP1, BEND6, ITGA4, DSTN, IL1R1, TTLL7, SAMHD1, GPNMB, FILIP1, TMEM200A, ALDH1L2, CXCL17, SLC12A3, HDC, NRP2, TSPAN9, TRAF3IP2, TMOD1, A2ML1, STON2, LMO3, TCF4, PMP22, RGS9, IQGAP2, LPIN2, RGL1, TMEM74B, IFITM10, PLEKHG5, SLC40A1, HOXA13, MYLK, RORC, PZP, PARM1, MRPL43, C6, SMPX, MME, STEAP4, MRPL52, RNF157, HDAC9, CARD11, TLR5, TENT5A, DPP4, DAB2, CGNL1, LIN7A, CCDC80, ECM2, ACADL, STX2, DOCK11, CDH11, ENDOD1, NT5C, TRIL, AKT3, FBP2, SLFN11, LMCD1, IGF1, SLIT2, EPHA7

Column: 41598_2022_20927_MOESM10_ESM.xlsx-Table_S1-TF_regulons_including-Unnamed_23
Caption: GATA3, and PPARG19. TF regulons, including TFs and all targets, are shown in Table **S2**  Supplementary Table S2
Genes (93): SRGN, SMARCA5, ANKMY2, CASP1, SOCS2, CPSF2, CREBL2, C4orf33, SARAF, ACTR3, CD96, UBALD2, AAGAB, GREM2, CCDC74A, RHOQ, VGF, GRB7, NAP1L5, GPR153, SCFD1, RAP1GDS1, SYNJ2BP, DCUN1D4, AGGF1, PDCD4, RAB3GAP1, SHOC2, PLBD1, ZCWPW2, SLC5A7, NPHS2, SH3BGRL, TINAGL1, SLC16A7, SNRPN, SEMA4C, FAM169A, MAN1A1, ELF1, EMX2, NAP1L2, SLC26A2, SAR1B, CAPS, HMGN3, SLC45A3, ERBB4, ANGPTL1, ZNF511, ATL1, IFIH1, TM2D2, TMEM64, IER5L, PPP1R3B, GPR65, MYEOV, SMAD9, ST13, DHRS7, C5orf15, SLC8A3, SPINK1, ACE2, ARMCX3, SBSPON, ETV4, ZHX1, SPAG1, ZNF540, SNX2, SEL1L3, FAR1, B3GNT3, SEC14L2, ACKR4, CYP27A1, BTN3A2, TRIM22, FAM177A1, CARD16, ITGB5, PXYLP1, RPL36AL, AP1S3, GMPR2, BAIAP3, CALHM3, BMP2, MPP7, ALCAM, DHX29

Column: 41598_2022_20927_MOESM10_ESM.xlsx-Table_S1-TF_regulons_including-Unnamed_24
Caption: GATA3, and PPARG19. TF regulons, including TFs and all targets, are shown in Table **S2**  Supplementary Table S2
Genes (35): FOXC1, PDE7A, ENO3, LPAR1, TBC1D2, DHRS3, ZNHIT6, GPX2, LAMC2, PXYLP1, PHGDH, STEAP1, EPHA2, RNF212B, MAT1A, FIGN, STAG2, ACSS2, SLC45A4, SPOCD1, CAMK1D, TMEM97, SLC19A2, MDFI, CELSR1, CHPT1, DAB2IP, BICDL1, MGAT4A, RLN1, TMPRSS4, HOXB3, GLT8D1, PTGS2, SERPINB6

Column: 41598_2022_20927_MOESM10_ESM.xlsx-Table_S1-TF_regulons_including-Unnamed_25
Caption: GATA3, and PPARG19. TF regulons, including TFs and all targets, are shown in Table **S2**  Supplementary Table S2
Genes (38): RACK1, KCNK5, RASD2, CRIP1, STRADB, EIF4B, MCCC1, ESAM, MYL4, DSG4, EXOC3L4, CRABP2, MMP25, NACA, RGS8, PPFIBP2, CFAP221, FAM169A, CEBPB, TOR3A, TIPE1, BTBD10, STN1, RPL31, LAGE3, RPL12, ADGRG3, RPL17, E2F2, ABCC4, NGRN, RPL26, MRPS9, FOXD2, PGC, IGBP1, GABRD, RPS17

Column: 41598_2022_20927_MOESM10_ESM.xlsx-Table_S1-TF_regulons_including-Unnamed_26
Caption: GATA3, and PPARG19. TF regulons, including TFs and all targets, are shown in Table **S2**  Supplementary Table S2
Genes (43): CXCL17, PARD6B, GEMIN2, CHST10, PPP1R14C, CRTAC1, ACRV1, NACAD, LRTOMT, MORN2, ARHGEF38, UQCC2, UROS, SPTSSA, TSHZ2, NELL1, C2CD4A, TDRKH, SGMS2, WDR76, SRD5A3, RHOV, SMAD6, TRABD2B, CSTL1, PCNA, SELENBP1, CRIM1, PKIB, AXIN2, FOXQ1, TMEM165, CLDN4, PRR15L, CDC7, ABCD3, ST6GAL2, TTC39A, MLH1, EGF, ANXA9, PTPRH, FOXF2

Column: 41598_2022_20927_MOESM10_ESM.xlsx-Table_S1-TF_regulons_including-Unnamed_27
Caption: GATA3, and PPARG19. TF regulons, including TFs and all targets, are shown in Table **S2**  Supplementary Table S2
Genes (294): CENPF, FGF20, RAI14, CCDC150, KIF20A, EIF4B, TROAP, TERT, RHNO1, SMIM20, TTLL1, THG1L, GALNT4, PIF1, MKI67, EAPP, MYLK2, RPL36AL, GALNTL6, ST13, IMPACT, SYF2, RPS24, VSNL1, CLIP4, E2F7, UBE2Q2, FKBP1B, MTFMT, EZH2, BEX4, MITF, KIF18B, RAB3GAP1, RPL7, PLK1, DIAPH3, CFH, RPL26, CIP2A, RPL11, NCAPG2, TRAIP, CDCA2, SLC35A1, PRR11, NACA, PAICS, RPS23, TACR3, RUMY1, NID2, CDC37L1, ESPL1, DMRTA1, KIF22, XRCC5, ANLN, RIBC2, TM2D2, FBXO43, SLC12A8, NDN, ZFYVE21, ESD, CENPK, RAB38, RUMY3, OSBPL1A, ALKBH3, FANCA, TMEM242, RPL5, MFSD6L, C8orf48, CSNK1A1, RPL37A, ADD3, HOXB7, TERF2IP, BRIP1, KIF4A, TMEM132C, XRCC2, TICRR, TYW3, LARP6, RPL10A, TSPYL1, BNIP2, RPS12, CTR9, STIL, VWA5A, POLQ, PSMB2, MTFR2, FBXO2, BEND3, PLK4, SLC25A46, CSTF2T, C19orf33, CNTN1, FANCI, MOAP1, CRYZ, MYBL2, ATAD2, KLHDC2, CSDE1, IL17RB, SACK1D, TIMM10B, HJURP, RETREG1, PIERCE2, IQGAP3, ASPM, IGBP1, CCNDBP1, TXNDC15, PPP1R36, NUDT7, KBTBD11, ISCU, PJA1, SKA3, C21orf58, UBXN1, RECQL4, ZNF658, CX3CR1, DCLRE1B, CREBL2, KIF24, RAD18, MRPS15, CKAP2L, BUB1B, TRIM68, MSANTD4, KLHL2, MNS1, ATAD5, GTSE1, EIF3E, C1QTNF7, SGO2, MCM4, DTL, CCPG1, EEF1A1, LDLR, HASPIN, PDX1, NBR1, NUDT12, ZNF277, LY75, GALNT11, CDT1, TFDP1, APH1B, CENPP, RPL34, TM2D3, INTS10, CDCA4, KIF15, EME1, TLR3, GMPR2, SARAF, TMBIM4, GPRASP2, LIMA1, CASP4, CDC25A, TOP2A, CDCA8, NSA2, RPL23, SRD5A1, FANCD2, STN1, MYB, RFWD3, SNAP23, PLA2G10, ZDHHC2, SGO1, EEF1B2, RDM1, ITGB6, LTA4H, CIT, KIF23, SERINC1, C5orf34, TUBB, KLK11, BTBD10, ARL14EP, SPAG5, BMP5, CDCA3, RNF145, TRIB1, RAD54L, SLU7, HAUS8, CKAP2, CAT, ORC1, POC1A, KIF14, ZGRF1, MCM8, LINGO1, OTX1, TYMS, PRKAR1A, SUV39H1, CASP1, CPE, CENPI, TLR4, SHCBP1, TPX2, TMEM9B, KNL1, RNLS, CD59, RNF14, BUB1, EIF3M, TRIM24, ACAN, AURKB, ARHGEF39, PLPPR5, HRH1, NRM, ZNF695, TLX1, FANCB, RWDD1, OR2B6, C18orf54, NCAPD2, ERVMER34-1, NAP1L2, BEX5, ANAPC16, BRCA2, NUF2, NSD2, TRIP13, MAT2B, OAT, AUNIP, NEIL2, GINS3, NMNAT1, FOXM1, UFSP2, SNRPN, CYP20A1, CARD6, PSRC1, CHMP3, DONSON, EIF3D, RPS17, YIPF5, FAM114A2, SNAPC5, BRCA1, PPP1R7, RAD51, PSMC3IP, KIFC1, CENPE, KNTC1, MRFAP1L1, PFDN5, RPL17, RPL31, GJC1, NGRN, EPHA5, CELSR3, RPS3A
